Paper: PMC5994342
Source: Rummagene, which extracts columns of genes from supplementary tables. Genes are given as human symbols even where the study used another organism, and not in the table's order.

Column: v1.xml-Table_1-GeneSymbol
Genes (16): AP3B1 AP3D1 BLOC1S3 BLOC1S4 BLOC1S5 BLOC1S6 DTNBP1 HPS1 HPS3 HPS4 HPS5 HPS6 RAB27B RAB38 RABGGTA VPS33A
